Paper: PMC5842263
Source: Rummagene, which extracts columns of genes from supplementary tables. Genes are given as human symbols even where the study used another organism, and not in the table's order.

Column: 11064_2018_2478_MOESM1_ESM.docx-0-Primers_for_quantitative_real-time_RT-PCR_analysis_of_gene_transcript_expression
Caption: Supplementary material 1 (DOCX 62 KB)
Genes (6): VIM, MMP2, SNAI1, CDH2, MMP9, GAPDH
